Paper: PMC12006381
Gene lists read by software from the paper's tables and supplementary files (Rummagene). Names were converted to human gene symbols, whatever the organism studied; row order is not kept.

Column: 41598_2025_96095_MOESM1_ESM.docx-0-Gene
Genes (12): ARTN CHMP5 IRF4 MPC1 MTX2 NUP54 OTOP1 POLR2B PPIL2 PPP1R12C RAN SLC25A19

Column: 41598_2025_96095_MOESM1_ESM.docx-1-Gene; 41598_2025_96095_MOESM1_ESM.docx-2-Gene
Genes (15): ARTN CHMP5 EIF2AK1 IRF4 MPC1 MTX2 NUP54 OTOP1 POLR2B PPIL2 PPP1R12C PRPS2 RAN SLC25A19 WRN
